Paper: PMC2945762
Source: Rummagene, which extracts columns of genes from supplementary tables. Genes are given as human symbols even where the study used another organism, and not in the table's order.

Column: pone.0012932.s002.xls-Feuil4-Unnamed_1; pone.0012932.s002.xls-Filtr-Gene
Caption: in 19 regions on chromosome 9 discriminated supratentorial and posterior fossa tumors (Figure S5, **Table S2**)  Chromosome 9 imbalances differentiating posterior fossa and supratentorial ependymomas. Corresponding genes are indicated in the second column.(0.18 MB XLS)  Click here for additional data file
Genes (146): ABHD17B, AGTPBP1, ALDH1A1, ALDH1B1, ANXA1, APBA1, APTX, AQP3, ARHGEF39, ATOSB, B4GALT1, BAG1, C9orf153, C9orf40, C9orf85, CA9, CARNMT1, CCDC107, CCIN, CCL19, CCL27, CD72, CDK20, CEMIP2, CFAP95, CHMP5, CKS2, CLTA, CNTFR, CNTNAP3, CREB3, CTSL, DAPK1, DCAF10, DCAF12, DCTN3, DMRT1, DMRT2, DMRT3, DNAI1, DNAJA1, DNAJB5, ENTREP1, EXOSC3, FAM219A, FANCG, FRMD3, FRMPD1, FXN, GADD45G, GALT, GAS1, GBA2, GCNT1, GDA, GKAP1, GLIPR2, GNA14, GNAQ, GNE, GOLM1, GRHPR, HINT2, HNRNPK, IDNK, IL11RA, ISCA1, KANK1, KIF24, KIF27, KLF9, MAMDC2, MELK, MLANA, NAA35, NDUFB6, NFX1, NMRK1, NOL6, NPR2, NTRK2, NUDT2, NXNL2, OSTF1, PAX5, PCSK5, PGM5, PIGO, PIP5K1B, POLR1E, PRKACG, PRUNE2, PSAT1, QNG1, RASEF, RECK, RFK, RIGI, RMI1, RNF38, RORB, RPP25L, RUSC2, S1PR3, SECISBP2, SEMA4D, SHB, SHC3, SIGMAR1, SLC25A51, SLC28A3, SMARCA2, SMC5, SMU1, SPAG8, SPATA31E1, SPIN1, SPINK4, SPMIP6, STOML2, TAF1L, TEK, TESK1, TJP2, TLE1, TLE4, TLN1, TMC1, TMEM252, TMEM8B, TOPORS, TPM2, TRMT10B, TRPM3, TRPM6, TUT7, UBAP1, UBAP2, UBE2R2, UBQLN1, UNC13B, VCP, VPS13A, ZBTB5, ZCCHC7, ZFAND5

Column: pone.0012932.s004.xls-Radiotherapy_Signature-Primary_Sequence_Name
Caption: Specific gene expression profiles of each group (surveillance/chemotherapy only/radiotherapy +/− chemotherapy) (**Table S4**)  List of genes differentially regulated according to the treatment(s) received. All treatments received between diagnosis and relapse are considered. Patients having received chemotherapy and radiotherapy between diagnosis and the relapse considered are included in the radiotherapy group for the analysis.(0.21 MB XLS)  Click here for additional data file
Genes (241): ABCB11, ABCB9, ACYP2, ADRA2A, AKAP7, AKAP8, AKIRIN2, ALDH18A1, ALDH3A1, ALKAL2, ALX3, AQP6, ARL2BP, ATG5, ATP6V0A4, ATP8B3, B3GNT8, BBS2, BCO1, BYSL, C11orf71, C16orf86, C1orf87, C4orf33, C6orf118, CA5B, CAB39L, CATSPERD, CCDC91, CD226, CDADC1, CDH10, CDKN1C, CENPF, CFAP276, CH25H, CHDH, CHMP2B, CHST6, CITED4, CLMP, CLYBL, COCH, COL27A1, CPAMD8, CPSF6, CRTAC1, CSGALNACT1, CTTNBP2, CUL5, CX3CL1, CXCL5, CYP27B1, DBI, DCTN6, DDX39A, DEUP1, DHFR, DLK1, DLL1, DPP10, DYNLRB2, EAF2, ECHDC2, EEPD1, EFHB, EFNA3, ELL2, ELN, ERICH3, FAM171B, FAM216B, FBXL2, FBXL4, FKBP7, FMO2, FOLR3, FOXN4, FZD2, GABARAPL2, GATM, GCK, GCNT3, GMPR, GPR161, GPR17, GYG2, HACL1, HBA2, HBQ1, HDDC2, HEATR1, HES2, HMGCLL1, HMGN3, HNMT, HS6ST1, HSF2BP, HSPA4, IFT20, IL17RB, IL20RA, IQUB, KHDC1, KIF9, KLF2, LDHD, LDLR, LHX6, LMNB1, LRRC34, LRRC51, LRRIQ3, LSM3, LYRM2, MAGEE2, MAN2A2, MAP7, MEIG1, MLXIP, MPC2, MPL, MT1A, MT1F, MT1G, MT1H, MT1X, MT3, MTURN, NCAN, NDFIP2, NFX1, NKX2-2, NR0B1, NSD2, NT5DC1, OLA1, PACRG, PACSIN1, PBLD, PCNT, PDE2A, PEX11G, PFN2, PHF11, PHF14, PHKG1, PIEZO2, PIN4, PKD1L2, PKIA, PNPLA7, POLG, PPIL6, PPP1R36, PPRC1, PSMB10, PUM3, PYCR1, PYM1, QTRT2, RAB43, RABGAP1, RASD1, RBM17, RBM38, RFFL, RGN, RHOBTB2, RIMBP3, RLN2, RNF141, RNF44, RP2, RSPH14, RSPH4A, RUMY4, RWDD2A, S100A16, S1PR3, SCG3, SCHIP1, SCN9A, SEC14L2, SEH1L, SELENOW, SFRP1, SH2D2A, SHMT2, SLC10A4, SLC12A1, SLC23A3, SLC47A2, SLC7A14, SLFN11, SNAP91, SNRK, SORBS1, SPAG16, SPATA33, SPMIP6, SRSF12, ST6GALNAC2, ST6GALNAC3, STC2, SVOPL, TAB2, TBCC, TCF3, TCIM, TDRD9, THOC1, THOC3, TMC5, TMEM130, TMOD1, TPD52L1, TPTE, TRA2A, TRAF3IP2, TRDMT1, TRH, TTR, TUSC3, UGGT1, ULK1, VPS37B, VWA3B, VXN, WWOX, YWHAE, ZBTB46, ZKSCAN5, ZMYND12, ZNF135, ZNF23, ZNF347, ZNF365, ZNF556, ZNF655, ZNF84

Column: pone.0012932.s004.xls-Chemotherapy_Signature-Primary_Sequence_Name
Genes (121): ACR, ADAMTS8, AGFG2, AKIRIN2, ALKAL2, ANGPTL2, ARSI, ATAD2, ATM, ATP2B3, CCDC14, CEP170, CHMP7, CKAP4, COQ2, CPOX, CRTAC1, CRYBB2, CTPS1, CUX2, DBNDD2, DDT, DGAT2, DNA2, DNAJA1, DNMT3A, DOP1B, DTNA, ELAPOR1, ENC1, EPB41L4B, EPCAM, EPHX2, FAAH2, FAM120A, FAM13B, FANCM, FLRT3, FZD1, FZD2, GPC3, GPT, H2AX, HDAC4, IGFBP5, INTS8, ITGBL1, KIF20B, KLHL5, KRTAP5-8, LMOD1, LNPEP, LPAR2, LYLDT1, MB21D2, MCM4, MCM6, MCOLN2, MFRP, MGST1, MORN4, MSH6, MT1B, MT1G, MT1H, MT1X, MXRA7, NARS2, NDC80, NFASC, NFE2L3, NHS, NRN1, NYNRIN, PCBP1, PCDHB2, PCYOX1, PDZD11, PGM5, PNMA3, POLR1E, PPAT, PPDPFL, PRDM10, PSMD1, PTCHD1, R3HDM1, RBMX, RBP1, RHOJ, RIF1, RIPK4, RNF44, RUMY4, SAP30BP, SHCBP1, SLC16A12, SLC47A1, SLF2, SNN, SNU13, SPOCK2, ST6GAL2, STIL, SYNE1, TCF19, TEDC2, TEX15, TIMP4, TMEM120A, TMEM268, TMPO, TNNC2, TNS1, TPM1, UBTF, WNT5A, ZIC5, ZNF180, ZNF213, ZNF618

Column: pone.0012932.s004.xls-Surveillance_signature-Primary_Sequence_Name
Genes (41): AKR1A1, ARHGEF25, AZGP1, CEP63, CFH, CLIC3, CSRNP3, DLST, DPT, GPR146, H2AC17, HELLS, HNRNPD, HP, HSPB2, ILF3, LTF, MARCKS, MCM7, MEX3D, MT1H, MT3, NBPF15, NUTM2A, PTPRO, RANGRF, ROM1, SNCAIP, STT3B, SYT1, TIA1, TLR9, TMEM176A, TMTC1, TP53I3, TUBA1C, UNC5C, VSIG4, ZBTB7B, ZNF135, ZNF559

Column: pone.0012932.s004.xls-ANOVA_test-Primary_Sequence_Name
Genes (40): AKAP7, ALDH3A1, ALX3, ATP6V0A4, ATP8B3, CAB39L, CCDC91, CDH10, CFAP276, CLYBL, CSGALNACT1, DEUP1, EFNA3, ELAPOR1, FKBP7, GPR161, HACL1, HES2, IGFBP5, IL17RB, KIF9, MARCKS, NHS, NKX2-2, NR0B1, NT5DC1, PIN4, PTCHD1, RLN2, S1PR3, SCHIP1, SHMT2, SLC16A12, SNAP91, TEX15, TRH, TTR, WWOX, YWHAE, ZBTB7B

Column: pone.0012932.s005.xls-Signature_298_sequences-Primary_Sequence_Name
Caption: This subset of 146 genes was defined as the common signature of ependymoma recurrences (**Table S5**)  List of genes differentially expressed at recurrence.(0.07 MB XLS)  Click here for additional data file
Genes (188): ABCB9, ACTN4, ACYP2, AGFG2, AKIRIN2, ANLN, ARC, ARSI, ASF1B, ASPM, ATAD5, ATM, BCAS4, BUB1B, CCNB1, CCNE2, CDC25C, CDCA2, CDCA7, CDCA8, CDKN1C, CENPF, CFAP65, CHAF1A, CKAP2L, CLIC3, CNTN2, COCH, COL2A1, CRTAC1, CTPS1, CX3CL1, CXCL5, DBI, DHFR, DLL1, DMXL2, DPT, DPYSL5, DSN1, DTL, ELL2, ELOVL2, ENC1, ENPP4, ENTPD3, EVA1C, EXO1, FANCD2, FAP, FAT3, FBL, FBXW10, FLRT3, FLVCR1, FOXN4, FTH1, FZD2, FZD8, GALNT12, GFOD1, GINS1, GIPR, GLCCI1, GLCE, GOLGA1, GOLGA8A, GPR146, GRIN2C, GSTT2, H4C11, H4C12, H4C6, HEBP2, HELLS, HNMT, HNRNPA1, HP, HPR, HRK, IFT20, IGFBP1, ILF3, ITGBL1, ITPRIP, KAZALD1, KIF11, KIF14, KIF20B, KIF2C, KIFC1, KRTAP5-8, LDHD, LMOD1, LONRF3, LRP2, LRRC2, MCM10, MCM2, MCM7, MCOLN2, MKI67, MMP7, MPHOSPH9, MT1A, MT1B, MT1E, MT1G, MT1H, MT1X, MT2A, MT3, NCAPH, NDC80, NFE2L3, NLN, NMU, NRN1, NUF2, NUP205, PDE7A, PDGFD, PHEX, PHYHD1, PIEZO2, PLK4, POLR1E, POPDC1, PRC1, PROM1, RAD54L, RALGAPA2, RBM25, RIF1, RMI2, ROM1, RPL23, RPRM, RUMY1, S100A6, SAPCD2, SBDS, SCARA5, SEC14L2, SELENOK, SERPING1, SFRP1, SFRP2, SFTPC, SGO2, SKA1, SKA3, SLC19A1, SLC1A7, SLC22A3, SLC26A1, SLC6A15, SLFN11, SMC4, SMIM29, SMN1, SMOX, SNTB2, SOX4, SPACA9, SYNE1, SYNGR4, TARBP1, TCF19, TCIM, TDRD9, TEDC2, TG, THUMPD1, TIA1, TMEM266, TNPO1, TRAF3IP2, TRAIP, ULK3, WFDC3, WNT10B, WTAP, WWOX, XPO5, ZBTB16, ZNF618, ZWINT

Column: pone.0012932.s003.xls-Localisation_Signature-Gene
Caption: of 197 genes differentially expressed between the two type of recurrence according to localization (**Table S3**)  List of genes differentially regulated according to location of the initial tumor. The site of the relapse was not identical to the initial site in only one case (Pt3).(0.16 MB XLS)  Click here for additional data file
Genes (159): ABCB9, AGPAT3, ALDH4A1, ANXA11, ARHGAP18, ARHGAP31, ARSF, ARSL, ASPA, ATG12, ATP13A2, ATP13A4, BOD1, C6, CA13, CA5B, CAB39L, CACNA1D, CAMKK1, CAMLG, CBR1, CCNB1IP1, CD247, CDADC1, CLEC3B, CLN6, CMTM5, CNMD, CNTN1, COL16A1, COL21A1, CRYGD, CXCL12, CYP27B1, CYP2J2, CYTL1, DHX34, DIP2B, DLEC1, EFNA3, EIF2S3, ENY2, EXTL1, EYA2, FAAH, FABP6, FAM76B, FNDC3A, FUT5, GLDN, GMPR, GNAO1, GNB5, GRIA1, GRIA3, GRK3, GSN, H2AZ1, H2BC11, H3C2, HHATL, HK2, HTR2A, HVCN1, IGBP1, IL16, INPP5D, ITGB3BP, KCNJ16, KCTD4, KIAA1217, KIAA1755, KIF6, LGALS9, LHPP, LIX1, LPCAT2, LRRC37B, MAB21L2, MAF, MAP1A, MAP3K5, MATK, MKNK2, MKRN1, MRAP, MRPL10, MRPS34, MYT1, NAV3, NDUFAF7, NFATC4, NGLY1, NOC2L, NRROS, NSMCE2, OSBPL11, OXR1, PKD1L2, PLCE1, PLEKHB1, PRELID2, RFC4, RPL10, RPL10L, RPL18, RPL37A, RPL39, RPL7, RPN1, RPS3, RTP1, SCGB2A1, SCIN, SEMA5A, SERPINB9, SFRP5, SGCD, SINHCAF, SIRT2, SLC12A4, SLC43A2, SLC8A3, SLC9A6, SLCO3A1, SNRPE, SORL1, SS18L1, ST6GALNAC2, SUPT3H, SVOPL, SYNE1, SYNGR1, SYNM, SYTL3, TAF1D, TATDN1, TBC1D2B, TBC1D4, TIMM9, TLR4, TMEM119, TMEM186, TRANK1, TTR, TULP4, TWNK, TXLNB, UTRN, VCAN, VILL, XK, ZCCHC2, ZDHHC3, ZNF143, ZNF202, ZNF383, ZNF525, ZNF530
